Source: Rummagene, which extracts columns of genes from supplementary tables. Genes are given as human symbols even where the study used another organism, and not in the table's order.

Genes (1590): A2ML1, AADACL3, AADACL4, AADAT, ABCA12, ABCA4, ABCA8, ABCA9, ABCC12, ABCC9, ABCG8, ABI3BP, ACOT12, ACOX2, ACSBG2, ACSM2A, ACSM2B, ACSM4, ACSM5, ACTG2, ACTL8, ACTN2, ADAD2, ADAM11, ADAM12, ADAM32, ADAM7, ADAMTS12, ADAMTS14, ADAMTS18, ADAMTS20, ADAMTS8, ADAMTS9, ADAMTSL3, ADCY10, ADCY2, ADCY6, ADGB, ADGRD2, ADGRF1, ADGRF3, ADGRF5, ADGRG2, ADGRG4, ADGRG6, ADGRV1, AFAP1L1, AGBL1, AGBL4, AGXT2, AHRR, AHSG, AICDA, AIF1, AIF1L, AIM2, AIPL1, AK7, AK8, AKNAD1, AKR1C2, AKR1D1, ALB, ALDH1A3, ALDH1L1, ALDH1L2, ALDH3A1, ALDH7A1, ALK, ALLC, ALPG, ALPK3, AMER2, AMHR2, ANGPT2, ANGPTL2, ANGPTL7, ANHX, ANK2, ANKFN1, ANKRD18B, ANKRD29, ANKRD34C, ANKRD62, ANO1, ANO2, ANO4, ANTXR1, ANXA1, ANXA13, ANXA9, AOX1, APCDD1L, APLN, APOB, APOL5, AQP2, AQP4, AQP6, AQP8, ARHGAP28, ARHGAP40, ARHGEF15, ARHGEF16, ARHGEF25, ARHGEF38, ARL5C, ARMC9, ARNT2, ARR3, ARSF, ARSH, ARSL, ARTN, ASAP3, ASB9, ASIC2, ASPDH, ASS1, ASTN1, ATG10, ATP10B, ATP12A, ATP13A5, ATP1A2, ATP2C2, ATP5ME, ATP5MJ, ATP5PF, ATP6V0A4, ATP6V1B1, ATP8A2, AXDND1, B3GALT5, B4GALNT2, BARX2, BATF2, BCAS1, BCL2A1, BCL6B, BCO1, BDKRB2, BEST3, BMP7, BMPER, BMPR1B, BNC1, BPIFA3, BPIFB1, BPIFB2, BPIFB3, BPIFB4, BPIFB6, BPIFC, BRDT, BTBD16, BTN1A1, BTNL2, C10orf53, C10orf90, C16orf46, C18orf63, C1QTNF7, C1S, C1orf226, C1orf87, C1orf94, C20orf203, C2CD4A, C2CD4D, C2orf72, C7orf57, C8A, C8B, C9orf43, CA10, CA12, CA5A, CA7, CABP1, CABYR, CACHD1, CACNA1B, CACNA1C, CACNA1S, CADM3, CADPS, CALB2, CALCR, CALHM3, CALHM5, CALN1, CAMKV, CAP2, CAPN11, CAPN13, CAPN14, CAPN6, CAPN8, CARD16, CASR, CATSPERD, CATSPERE, CATSPERT, CCDC110, CCDC150, CCDC158, CCDC197, CCDC200, CCDC27, CCDC3, CCDC33, CCDC38, CCDC40, CCDC60, CCDC63, CCDC68, CCDC81, CCN4, CCNB3, CD163L1, CD1E, CD276, CD5L, CDC20B, CDC45, CDCA2, CDCP2, CDH13, CDH17, CDH6, CDHR2, CDKL2, CDNF, CDO1, CDON, CECR2, CELA2B, CELA3B, CES3, CES5A, CFAP107, CFAP206, CFAP20DC, CFAP251, CFAP263, CFAP43, CFAP46, CFAP52, CFAP57, CFAP61, CFAP65, CFAP69, CFAP77, CFAP91, CFB, CGNL1, CGREF1, CHDH, CHGA, CHGB, CHIA, CHL1, CHRDL2, CHRNA5, CHRNA7, CHRNB3, CHRNB4, CHST3, CIB2, CIB4, CIBAR2, CIDEA, CILP, CIMAP1A, CIMAP3, CIROZ, CLC, CLCA2, CLCNKA, CLDN10, CLDN14, CLDN18, CLDN19, CLDN4, CLEC4D, CLIC6, CLMP, CLSTN2, CLUL1, CMPK2, CNBD2, CNDP1, CNGA1, CNGA2, CNGA3, CNKSR3, CNTN2, CNTNAP4, CNTNAP5, COBL, COL11A2, COL12A1, COL14A1, COL15A1, COL16A1, COL1A1, COL1A2, COL21A1, COL22A1, COL25A1, COL28A1, COL2A1, COL4A1, COL4A5, COL4A6, COL5A1, COL6A3, COL6A5, COL8A1, COL9A1, COMP, COX16, COX7B, COX7C, CPA1, CPA4, CPA5, CPN1, CPS1, CPT1C, CPXM2, CPZ, CRB1, CRIPTO, CRNN, CRYBB2, CRYM, CSMD2, CSRNP3, CSRP2, CST9, CSTA, CTCFL, CTNNA3, CTNND2, CTSV, CXCL12, CYP11A1, CYP11B1, CYP11B2, CYP17A1, CYP19A1, CYP26B1, CYP27B1, CYP27C1, CYP2A6, CYP2E1, CYP2F1, CYP39A1, CYP3A7, CYP46A1, CYP4A11, CYP4A22, CYP4B1, CYP4F11, CYP4F2, CYP4X1, CYS1, DAB2IP, DAO, DAZL, DBI, DCC, DCDC1, DCDC2, DCDC2C, DCLK1, DCLK3, DCST2, DCT, DCX, DDAH1, DDC, DDR2, DDX25, DDX4, DENND2B, DEPDC4, DEUP1, DGKB, DHRS2, DIPK2B, DISP3, DLG2, DLGAP2, DLL4, DLX5, DMBT1, DMC1, DMGDH, DMRT1, DMRTB1, DNAH10, DNAH12, DNAH14, DNAH2, DNAH3, DNAH5, DNAH6, DNAH8, DNAH9, DNAI1, DNAI7, DNAJB13, DNAJB8, DNAJC22, DNAJC5G, DNASE1L3, DNER, DNMT3B, DOC2B, DOCK1, DQX1, DRC11, DRC11L, DRC3, DRD1, DSCAM, DSCAML1, DSG2, DSG3, DUOX2, DUSP9, DYNC1I1, DYTN, DZIP1, E2F7, E2F8, EBF2, ECM2, ECRG4, ECT2L, EDA2R, EDNRB, EFCAB6, EFCAB8, EFEMP1, EFR3B, EGFR, EHF, EIF4E1B, ELMOD1, EML1, EMP2, ENO4, ENOX1, ENPP1, ENPP6, ENPP7, ENTREP1, EPB41L1, EPB41L4B, EPCIP, EPHA10, EPHA2, EPHX4, EPSTI1, ERBB3, ERBB4, ERC2, EREG, ERH, ERICH3, ERICH6B, ERN2, ERRFI1, ESM1, ESR2, ESRP1, ESRRB, ESYT3, ETNPPL, ETV3L, ETV4, ETV5, EVX1, EXD1, EXOC3L4, EXTL1, EYA1, EYA2, EYA4, F10, F11, FAM124A, FAM135B, FAM149A, FAM163A, FAM180A, FAM186A, FAM186B, FAM221B, FAM78B, FAM9B, FAT2, FAT3, FBLIM1, FBLN1, FBP2, FBXL2, FBXO27, FBXW10, FBXW12, FCGR1A, FCN2, FCRL4, FER1L5, FER1L6, FERMT1, FERMT2, FGD5, FGF17, FGF2, FGF9, FGFR4, FHAD1, FLG2, FLRT2, FNDC7, FOXE1, FOXF1, FOXN4, FOXP2, FRAS1, FREM1, FREM2, FRG2C, FRMD5, FRMD7, FRMPD1, FRMPD2, FRMPD4, FSD2, FST, FSTL4, FXYD3, FYB2, FZD4, GAB4, GABBR2, GABRB2, GABRB3, GABRE, GABRP, GABRQ, GABRR1, GAD2, GAL, GALNT15, GALNT16, GALNT8, GALNTL5, GAPDHS, GARIN1B, GARNL3, GAS2L2, GCKR, GCM2, GCNT3, GDA, GDF2, GDPD2, GDPD4, GGTLC1, GHR, GHRHR, GINS4, GJA5, GJB3, GJB4, GJB5, GJC1, GJD2, GLDN, GLIS1, GLP2R, GLRA1, GLT8D2, GNG4, GOLGA6A, GP2, GPC3, GPD1, GPNMB, GPR12, GPR15, GPR156, GPR158, GPR161, GPR173, GPR176, GPR179, GPR26, GPR50, GPR83, GPRC5A, GPRC5C, GPRIN2, GRAMD2A, GRB7, GREB1, GREB1L, GRHL2, GRHL3, GRIA1, GRID2, GRIK3, GRIN2A, GRM4, GRM5, GRM6, GRM7, GRM8, GSDMC, GSG1L, GTF2H5, GUCY2C, GUCY2F, GYG2, GYS2, HABP2, HAPLN4, HECW1, HEPACAM, HEPHL1, HERC5, HEYL, HFM1, HHIP, HHLA1, HHLA2, HIF3A, HLA-G, HMCN1, HMGA2, HMGB2, HMGCS2, HNF1B, HNF4A, HOGA1, HOXB9, HOXC6, HPCA, HPDL, HPSE2, HPX, HRC, HRH1, HROB, HS6ST2, HSD17B2, HSPA12A, HSPB7, HSPB8, HSPE1, HTR1D, HTR2C, HTR4, HTR5A, HUNK, HYDIN, IFI44, IFI44L, IFI6, IFIT1, IFIT3, IFITM3, IGDCC3, IGDCC4, IGF1, IGF2BP1, IGFBP5, IGFN1, IGLL1, IGLON5, IGSF1, IGSF21, IGSF9, IHO1, IL13, IL17D, IL17RC, IL17RD, IL17RE, IL22RA1, IL23R, IL36R, ILDR2, INA, INHA, INHBA, INMT, INSRR, INSYN2A, IQCH, IQGAP3, IQUB, ISG15, ISX, ITGA11, ITGA8, ITGA9, ITIH2, ITIH3, ITIH5, ITIH6, ITPRID1, IYD, IZUMO1, JCAD, KANK4, KASH5, KBTBD12, KBTBD13, KCNB1, KCNB2, KCNG4, KCNH1, KCNH5, KCNJ9, KCNK1, KCNK10, KCNK16, KCNK17, KCNK3, KCNS2, KCNU1, KCTD19, KDR, KIAA1210, KIAA1217, KIAA1549L, KIAA1755, KIF17, KIF6, KIR2DL4, KIRREL1, KLB, KLF17, KLHL10, KLHL13, KLHL31, KLHL38, KLK10, KLK11, KLK2, KLK6, KNCN, KNG1, KPNA7, KRT12, KRT14, KRT15, KRT16, KRT2, KRT24, KRT25, KRT27, KRT28, KRT3, KRT31, KRT33A, KRT33B, KRT34, KRT36, KRT37, KRT38, KRT4, KRT40, KRT5, KRT6A, KRT6B, KRT6C, KRT7, KRT74, KRT76, KRT78, KRT81, KRT82, KRT84, KRT85, KRTAP5-9, KSR2, LACTBL1, LAD1, LAMA1, LAMA3, LAMA4, LAMB4, LAMC2, LAMC3, LAMP3, LARP6, LBP, LCA5L, LCTL, LDB2, LDB3, LDHC, LGI2, LGI3, LGR5, LHCGR, LHFPL6, LHX6, LHX9, LIFR, LIMCH1, LIN28B, LINGO1, LINGO2, LINGO4, LIPG, LMO1, LNP1, LONRF2, LPIN3, LPO, LRCH2, LRGUK, LRIG3, LRIT1, LRIT2, LRP2, LRP4, LRP5, LRRC15, LRRC2, LRRC36, LRRC49, LRRC55, LRRC74A, LRRN3, LRTM2, LSM3, LTK, LVRN, LY6E, LY6K, LYPD6B, MAB21L4, MAGEA11, MAGEA4, MAGEC1, MAOB, MAP1B, MAP3K19, MAP6, MAPK8IP1, MAPT, MARVELD3, MASP1, MASP2, MAT1A, MATCAP2, MATN2, MATN4, MB, MC2R, MECOM, MEGF10, MEGF11, MET, MFAP2, MID1, MINDY4, MLANA, MLIP, MLPH, MLXIPL, MMD2, MMP2, MMP28, MOBP, MOCOS, MOG, MOGAT2, MORC1, MOV10L1, MPP2, MPP3, MPP4, MPPED1, MPPED2, MRAP, MRO, MROH2B, MROH8, MROH9, MS4A10, MS4A15, MS4A4A, MS4A8, MST1R, MT3, MTUS2, MUC13, MUC16, MUC17, MUC19, MUC22, MX1, MYBPC1, MYCBPAP, MYH1, MYH13, MYH15, MYH2, MYH4, MYH6, MYH7, MYH8, MYL6, MYLK2, MYLK4, MYO18B, MYO1A, MYO1H, MYO3A, MYO5B, MYOM3, MYOZ3, MYPN, MYRFL, MYRIP, MYT1, MYT1L, NALCN, NAV2, NCKAP5, NCMAP, NCS1, NDST3, NDUFA1, NDUFB3, NDUFS4, NDUFS5, NECTIN4, NEFM, NEK10, NEK2, NEK5, NES, NEUROD2, NFASC, NID2, NKAIN1, NKAIN2, NKPD1, NLRP11, NLRP13, NLRP14, NLRP4, NLRP5, NLRP7, NLRP8, NLRP9, NOS1, NOS1AP, NOS2, NOSTRIN, NOVA1, NOVA2, NOX5, NPAS2, NPHP1, NPHS1, NPNT, NPR1, NPR3, NPTX1, NR1I2, NR2E3, NR2F1, NR4A3, NR5A1, NR5A2, NRAP, NRCAM, NRG3, NRG4, NRSN1, NSG2, NTF3, NTM, NTNG1, NTRK2, NTRK3, NUP210L, NUTM1, NUTM2F, NWD1, NXN, OAS1, OAS2, OAS3, OBP2A, OCLN, ODAD2, OGN, OIT3, OLFML2A, OLFML3, ONECUT2, OPALIN, OPCML, OTOA, OTOP1, OTOP2, OTUB2, OTUD7A, P3H2, P4HA3, PADI1, PADI3, PADI6, PAEP, PAK5, PALD1, PALM2AKAP2, PAPPA, PAPPA2, PAQR5, PARD6G, PARVA, PASD1, PAX4, PAX7, PBK, PCARE, PCDH11X, PCDH19, PCDHA2, PCDHA9, PCDHB16, PCDHB4, PCDHGA8, PCK1, PCOLCE2, PCSK1, PCSK2, PDE10A, PDE11A, PDE1C, PDE6A, PDE6C, PDE8B, PDGFRA, PDILT, PDLIM3, PDPN, PDYN, PDZRN4, PEBP4, PEG3, PEX5L, PFKFB1, PGC, PGCKA1, PGLYRP4, PHF21B, PHKA1, PHLDB1, PHYHIP, PIERCE1, PIEZO2, PIK3C2G, PIMREG, PIR, PITPNM3, PIWIL1, PIWIL2, PIWIL3, PKD1L2, PKDREJ, PKHD1, PKNOX2, PLA1A, PLA2G2A, PLA2G2C, PLA2G2D, PLA2G2F, PLA2G3, PLA2G4D, PLA2G4E, PLA2G4F, PLA2G5, PLA2R1, PLCB4, PLCE1, PLD5, PLEKHA4, PLEKHA6, PLEKHD1, PLEKHG4B, PLEKHH2, PLEKHS1, PLG, PLIN1, PLP1, PLPP2, PLPP4, PLS3, PNLDC1, PNMA5, PNMA8A, PNPLA3, POPDC1, POTEF, POU2F3, POU3F1, POU3F2, POU6F2, PPBP, PPEF1, PPEF2, PPM1J, PPP1R1A, PPP4R4, PRAC2, PRAME, PRAMEF1, PRAMEF12, PRDM12, PRDM16, PRDM7, PRELP, PREX2, PRIMA1, PRKAA2, PRKAG3, PRMT8, PRND, PRODH2, PROM1, PROZ, PRR18, PRRG3, PRSS3, PRSS54, PRSS55, PRTG, PSG5, PSG8, PSMA4, PSORS1C1, PTCHD1, PTPN21, PTPN3, PTPRB, PTPRD, PTPRT, PTPRU, PYGO1, R3HDML, RAB3B, RAET1E, RAI14, RALYL, RANBP17, RAPGEF4, RASD2, RASL10B, RASL12, RASSF8, RBFOX2, RBFOX3, RBM20, RBP4, RBPJL, RD3, RDH12, REEP1, REG4, RELN, REM1, REN, RFLNA, RFX4, RFX8, RGPD3, RGS11, RGS22, RGSL1, RHAG, RHBDF1, RHBDL2, RHBDL3, RHBG, RHO, RHPN2, RIMKLA, RIMS1, RIMS4, RLBP1, RNASE2, RNASE3, RNF128, RNF17, RNF212, ROBO4, ROPN1B, ROR2, RORB, ROS1, RPL23, RPL26, RPL34, RPS24, RSAD2, RSPO1, RTBDN, RTL1, RTL9, RXFP1, RXFP2, RXRG, RYR3, S100A12, S100A16, S100A2, S100A7A, S100A8, SAG, SAGE1, SALL4, SBSPON, SCAND3, SCARA5, SCEL, SCG5, SCHIP1, SCN10A, SCN11A, SCN1A, SCN2A, SCN3B, SCNN1G, SCTR, SCUBE1, SCUBE2, SEC14L6, SEC16B, SEL1L2, SELENOP, SEMA6D, SERPINA11, SERPINA12, SERPINA3, SERPINA5, SERPINE3, SERPING1, SERTAD4, SFTPA2, SGCA, SGK2, SH2D4A, SH2D5, SH3D19, SH3TC2, SHANK2, SHANK3, SHC3, SHC4, SHE, SHISA6, SHISA9, SHISAL1, SHROOM2, SHROOM3, SIM2, SLC10A1, SLC12A3, SLC12A5, SLC13A2, SLC13A3, SLC13A5, SLC14A2, SLC15A1, SLC16A2, SLC16A9, SLC17A3, SLC17A4, SLC17A8, SLC19A3, SLC1A1, SLC22A2, SLC22A24, SLC22A3, SLC22A7, SLC22A8, SLC24A5, SLC25A18, SLC25A41, SLC26A3, SLC26A4, SLC26A5, SLC26A9, SLC28A1, SLC28A2, SLC28A3, SLC2A7, SLC30A10, SLC30A8, SLC35F1, SLC35F4, SLC36A3, SLC38A8, SLC39A12, SLC44A3, SLC45A2, SLC47A1, SLC47A2, SLC4A10, SLC4A9, SLC5A1, SLC5A12, SLC5A4, SLC5A9, SLC6A1, SLC6A13, SLC6A17, SLC6A2, SLC6A20, SLC6A5, SLC7A14, SLC7A2, SLC7A3, SLC9A2, SLC9A4, SLC9A5, SLC9C2, SLCO1A2, SLCO2A1, SLFNL1, SLITRK2, SMAD6, SMC1B, SMOC1, SMOC2, SMYD1, SNAP25, SNRPD1, SNTG2, SNX31, SOHLH1, SORBS2, SORCS1, SOX1, SOX9, SPAG17, SPARCL1, SPATA3, SPATA31E1, SPATA31G1, SPDEF, SPHKAP, SPINK5, SPIRE2, SPMAP2, SPO11, SPPL2C, SRL, SRP14, SRPX, SRPX2, SSC4D, SSUH2, ST18, ST6GALNAC5, ST8SIA2, ST8SIA5, STAB2, STAC2, STAP2, STAR, STARD13, STEAP2, STK31, STK32A, STK32B, STMN4, STOX2, STRA6, STXBP5L, SULT1C2, SULT4A1, SUN5, SUSD5, SV2B, SVEP1, SVOP, SVOPL, SYCE1, SYN3, SYNDIG1, SYNDIG1L, SYT12, SYT13, SYT14, SYT9, SYTL5, TAF7L, TANC1, TAT, TBATA, TBC1D21, TBC1D26, TBX1, TBX15, TBX20, TBX4, TBX5, TCF23, TCHH, TCP11, TDRD1, TDRD12, TDRD6, TEAD1, TEAD4, TECTB, TEKT1, TEKT3, TEKT5, TERB1, TEX11, TEX14, TEX15, TEX35, TF, TFAP2A, TGM4, TGM5, TGM6, TGM7, THAP10, THSD4, THSD7A, THY1, TICRR, TIE1, TIMP3, TINAGL1, TINCR, TJP1, TLCD5, TLL2, TLN2, TMA7, TMC1, TMC2, TMC3, TMC7, TMEM130, TMEM132B, TMEM151B, TMEM171, TMEM179, TMEM213, TMEM247, TMEM266, TMEM98, TMPRSS2, TMPRSS4, TNC, TNFAIP6, TNN, TNNI1, TNR, TOMM7, TOPAZ1, TOX3, TPD52L1, TPH1, TPH2, TPO, TRIM15, TRIM29, TRIM31, TRIM42, TRIM55, TRIM63, TRIM67, TRIP13, TRMT9B, TRO, TRPC4, TRPC5, TRPC7, TRPM1, TRPM8, TRPV3, TRPV5, TRPV6, TSBP1, TSKU, TSLP, TSPAN1, TSPAN11, TSPAN12, TTC23, TTC6, TTLL6, TTLL7, TTLL9, TUBA4B, TULP1, TULP2, TXN, TXNDC2, TXNRD3, UCHL1, UGT3A1, UGT3A2, UMOD, UNC13A, UNC13C, UNC45B, UNC5D, UNC79, UNC80, UNC93A, UQCRB, USH2A, USP43, USP51, VASH2, VAT1L, VIPR2, VN1R1, VSIG10L, VSTM2A, VSTM4, VSX1, VWA3A, VWA3B, VWA5B1, WDR64, WDR72, WDR87, WDR88, WDR93, WFDC3, WFDC5, WIPF3, WNK3, WNK4, WNT8B, WNT9B, WSCD1, WSCD2, WT1, XAF1, XDH, XIRP1, XKR5, YBX2, YOD1, ZAN, ZBTB7C, ZDHHC15, ZDHHC22, ZMAT4, ZNF233, ZNF334, ZNF454, ZNF488, ZNF492, ZNF560, ZNF578, ZNF667, ZNF677, ZNF704, ZP1, ZP2, ZPLD1, ZSCAN5C, ZYG11A
Column: 1471-2105-16-S13-S10-S4.xlsx-Gene_raw_no_remDup_50-CFTR

Genes (1578): A2ML1, AADACL3, AADACL4, AADAT, ABCA12, ABCA4, ABCA8, ABCA9, ABCC12, ABCC9, ABCG8, ABI3BP, ACE2, ACOT12, ACOX2, ACSBG2, ACSM2A, ACSM2B, ACSM4, ACSM5, ACTG2, ACTL8, ACTN2, ADAD2, ADAM11, ADAM12, ADAM32, ADAMTS12, ADAMTS14, ADAMTS18, ADAMTS20, ADAMTS8, ADAMTS9, ADAMTSL3, ADCY10, ADCY2, ADCY6, ADGB, ADGRD2, ADGRF1, ADGRF3, ADGRF5, ADGRG2, ADGRG4, ADGRG6, ADGRV1, AFAP1L1, AFP, AGBL1, AGBL4, AGXT2, AHRR, AHSG, AICDA, AIF1, AIF1L, AIM2, AIPL1, AK7, AK8, AKR1C2, AKR1D1, ALB, ALDH1A3, ALDH1L1, ALDH1L2, ALDH3A1, ALDH7A1, ALK, ALLC, ALPG, ALPK3, AMER2, ANGPT2, ANGPTL2, ANGPTL7, ANHX, ANK2, ANKFN1, ANKRD18B, ANKRD29, ANKRD34C, ANKRD62, ANO1, ANO2, ANO4, ANTXR1, ANXA1, ANXA13, ANXA9, AOX1, APCDD1L, APLN, APOB, AQP2, AQP4, AQP6, AQP8, ARHGAP28, ARHGAP36, ARHGAP40, ARHGEF15, ARHGEF16, ARHGEF25, ARL5C, ARMC9, ARNT2, ARR3, ARSF, ARSH, ARSL, ARTN, ASAP3, ASB9, ASIC2, ASPDH, ASS1, ASTN1, ATG10, ATP10B, ATP12A, ATP13A5, ATP1A2, ATP2C2, ATP5ME, ATP5MJ, ATP5PF, ATP6V0A4, ATP6V1B1, ATP8A2, AXDND1, B3GALT5, B3GNT6, B4GALNT2, BARX2, BATF2, BCAS1, BCL2A1, BCL6B, BCO1, BDKRB2, BEST3, BMP7, BMPER, BMPR1B, BNC1, BPIFA3, BPIFB1, BPIFB2, BPIFB3, BPIFB4, BPIFB6, BRDT, BTBD16, BTN1A1, BTNL2, BTNL9, C10orf53, C10orf90, C13orf42, C16orf46, C18orf63, C1QTNF7, C1S, C1orf226, C1orf87, C1orf94, C20orf203, C2CD4A, C2CD4D, C2orf72, C7orf57, C8A, C8B, C8orf34, C9orf43, CA10, CA12, CA5A, CABP1, CABYR, CACHD1, CACNA1B, CACNA1C, CACNA1S, CADM3, CADPS, CALB2, CALCR, CALHM1, CALHM3, CALN1, CAMKV, CAP2, CAPN11, CAPN13, CAPN14, CAPN6, CAPN8, CARD16, CASR, CATSPERD, CATSPERE, CATSPERT, CCDC110, CCDC150, CCDC158, CCDC197, CCDC200, CCDC27, CCDC3, CCDC33, CCDC40, CCDC60, CCDC63, CCDC68, CCN4, CCNB3, CD163L1, CD1E, CD207, CD276, CD5L, CDC20B, CDC45, CDCA2, CDCP2, CDH13, CDH17, CDH6, CDHR2, CDK15, CDNF, CDO1, CDON, CDR2L, CECR2, CELA2B, CES3, CES5A, CFAP107, CFAP206, CFAP20DC, CFAP251, CFAP263, CFAP43, CFAP46, CFAP52, CFAP57, CFAP61, CFAP65, CFAP69, CFAP77, CFAP91, CFB, CFTR, CGNL1, CGREF1, CHDH, CHGA, CHGB, CHIA, CHL1, CHRDL2, CHRNA5, CHRNA7, CHRNB3, CHRNB4, CHST3, CIB2, CIB4, CIBAR2, CIDEA, CILP, CIMAP1A, CIROZ, CLC, CLCA2, CLCNKA, CLDN10, CLDN14, CLDN18, CLDN19, CLEC4D, CLIC6, CLMP, CLSTN2, CLUL1, CMPK2, CMYA5, CNBD2, CNDP1, CNGA2, CNGA3, CNKSR3, CNN1, CNTN2, CNTNAP4, CNTNAP5, COL11A2, COL12A1, COL14A1, COL15A1, COL16A1, COL1A1, COL1A2, COL21A1, COL22A1, COL25A1, COL28A1, COL2A1, COL4A1, COL4A2, COL4A5, COL4A6, COL5A1, COL6A3, COL6A5, COL8A1, COL9A1, COMP, COX16, COX7B, COX7C, CPA4, CPA5, CPA6, CPN1, CPS1, CPT1C, CPXM2, CRACD, CRB1, CRIPTO, CRNN, CRYBB2, CRYM, CSMD2, CSRNP3, CST9, CSTA, CTCFL, CTNNA3, CTNND2, CTSV, CXCL12, CYP11A1, CYP11B1, CYP11B2, CYP17A1, CYP19A1, CYP1A1, CYP26B1, CYP27B1, CYP27C1, CYP2A6, CYP2E1, CYP39A1, CYP3A7, CYP46A1, CYP4A11, CYP4A22, CYP4B1, CYP4F11, CYP4F2, CYP4X1, CYS1, DAB2IP, DAO, DAZL, DBI, DBNDD2, DCC, DCDC1, DCDC2, DCDC2C, DCLK1, DCLK3, DCST2, DCT, DCX, DDAH1, DDR2, DDX25, DDX4, DENND2B, DEPDC4, DEUP1, DGKB, DHRS2, DIPK2B, DISP3, DLG2, DLGAP2, DLL4, DLX5, DMBT1, DMC1, DMGDH, DMRT1, DMRTB1, DNAH10, DNAH12, DNAH14, DNAH2, DNAH3, DNAH5, DNAH6, DNAH8, DNAH9, DNAI1, DNAI7, DNAJB13, DNAJB8, DNAJC22, DNAJC5G, DNASE1L3, DNER, DNMT3B, DOC2B, DOCK1, DQX1, DRC11, DRC11L, DRC3, DRD1, DSCAM, DSCAML1, DSG2, DSG3, DUOX2, DUSP9, DYNC1I1, DYTN, DZIP1, E2F7, E2F8, EBF2, ECM2, ECRG4, ECT2L, EDA2R, EDNRB, EFCAB6, EFCAB8, EFEMP1, EFR3B, EGFLAM, EGFR, EHF, EIF4E1B, ELMOD1, EML1, EMP2, ENO4, ENOX1, ENPP1, ENPP6, ENPP7, EPB41L1, EPB41L4B, EPCIP, EPHA10, EPHA2, EPHX4, EPSTI1, ERBB3, ERBB4, ERC2, ERH, ERICH6B, ERN2, ERRFI1, ESM1, ESR2, ESRP1, ESRRB, ESYT3, ETNPPL, ETV3L, ETV4, ETV5, EVX1, EXOC3L4, EXTL1, EYA1, EYA2, EYA4, F10, F11, FAIM2, FAM124A, FAM135B, FAM149A, FAM163A, FAM180A, FAM186A, FAM186B, FAM221B, FAM43B, FAM78B, FAM9B, FAT2, FAT3, FBLIM1, FBP2, FBXL2, FBXO27, FBXW10, FBXW12, FCGR1A, FCN2, FCRL4, FER1L5, FER1L6, FERMT1, FERMT2, FGD5, FGF17, FGF2, FGF9, FHAD1, FLG2, FLRT2, FNDC7, FOXE1, FOXF1, FOXN4, FOXP2, FRAS1, FREM1, FREM2, FRG2C, FRMD5, FRMD7, FRMPD1, FRMPD2, FRMPD4, FSD2, FST, FSTL4, FXYD3, FYB2, FZD4, GAB4, GABRA3, GABRA4, GABRB2, GABRB3, GABRE, GABRP, GABRQ, GABRR1, GAD2, GAL, GALNT15, GALNT16, GALNT8, GAPDHS, GARIN1B, GARNL3, GAS2L2, GCKR, GCM2, GCNT3, GDA, GDF2, GDPD2, GDPD4, GGTLC1, GHR, GHRHR, GINS4, GJA5, GJB3, GJB4, GJC1, GJD2, GLDN, GLIS1, GLP2R, GLRA1, GLT8D2, GMFG, GNG4, GOLGA6A, GP2, GPC3, GPD1, GPNMB, GPR12, GPR15, GPR156, GPR158, GPR173, GPR176, GPR179, GPR26, GPR50, GPR83, GPRC5A, GPRC5C, GPRIN2, GRAMD2A, GRB7, GREB1, GREB1L, GRHL2, GRHL3, GRIA1, GRID2, GRIK3, GRIN2A, GRM4, GRM5, GRM6, GRM7, GRM8, GSDMC, GSG1L, GTF2H5, GUCY2C, GUCY2F, GYG2, GYS2, HABP2, HAPLN4, HECW1, HEPACAM, HEPHL1, HERC5, HEYL, HFM1, HHIPL2, HHLA1, HHLA2, HIF3A, HLA-G, HMCN1, HMGA2, HMGB2, HMGCS2, HNF1B, HNF4A, HOGA1, HOXB9, HOXC10, HOXC6, HPCA, HPDL, HPSE2, HPX, HRC, HRH1, HROB, HS6ST2, HSD17B2, HSPA12A, HSPB7, HSPE1, HTR1D, HTR2C, HTR4, HTR5A, HUNK, HYDIN, IFI44, IFI44L, IFI6, IFIT1, IFIT3, IFITM3, IGDCC3, IGDCC4, IGF1, IGF2BP1, IGFBP5, IGFN1, IGLL1, IGLON5, IGSF1, IGSF21, IGSF9, IHO1, IL13, IL17D, IL17RC, IL17RD, IL17RE, IL22RA1, IL23R, IL36R, ILDR2, INA, INHA, INHBA, INMT, INSRR, INSYN2A, IQCH, IQGAP3, IQSEC3, IQUB, IRAK1BP1, IRX4, ISG15, ISX, ITGA11, ITGA8, ITGA9, ITIH2, ITIH3, ITIH5, ITIH6, ITPRID1, IYD, IZUMO1, JCAD, JPH4, KANK4, KASH5, KBTBD12, KBTBD13, KCNB1, KCNB2, KCNG4, KCNH1, KCNH5, KCNJ9, KCNK1, KCNK10, KCNK16, KCNK3, KCNS2, KCNU1, KCTD19, KDR, KIAA1210, KIAA1217, KIAA1549L, KIAA1755, KIF17, KIF4A, KIF6, KIR2DL4, KIRREL1, KLB, KLF17, KLHL10, KLHL13, KLHL31, KLHL38, KLK10, KLK11, KLK2, KLK6, KNCN, KNG1, KPNA7, KRT12, KRT14, KRT15, KRT16, KRT2, KRT24, KRT25, KRT27, KRT28, KRT3, KRT31, KRT33A, KRT33B, KRT34, KRT36, KRT37, KRT38, KRT4, KRT40, KRT5, KRT6A, KRT6B, KRT6C, KRT7, KRT74, KRT76, KRT78, KRT81, KRT82, KRT84, KRT85, KRTAP5-9, KSR2, LACTBL1, LAD1, LAMA1, LAMA3, LAMA4, LAMB4, LAMC2, LAMC3, LAMP3, LARP6, LBP, LCA5L, LCTL, LDB2, LDB3, LDHC, LGI2, LGI3, LGR4, LGR5, LHCGR, LHFPL6, LHX6, LHX9, LIFR, LIMCH1, LIN28B, LINGO1, LINGO2, LINGO4, LIPG, LMO1, LNP1, LONRF2, LPIN3, LPO, LRCH2, LRGUK, LRIG3, LRIT1, LRIT2, LRP2, LRP2BP, LRP4, LRP5, LRRC15, LRRC2, LRRC36, LRRC49, LRRC55, LRRC74A, LRRN3, LRTM2, LSM3, LTK, LVRN, LY6E, LY6K, LYPD6B, MAB21L4, MAGEA11, MAGEA4, MAGEC1, MAOB, MAP1B, MAP3K19, MAP6, MAPK12, MAPK4, MAPK8IP1, MAPT, MARVELD3, MASP1, MASP2, MAT1A, MATCAP2, MATN2, MATN3, MATN4, MB, MC2R, MDGA2, MECOM, MEGF10, MEGF11, MEIS2, MET, MFAP2, MID1, MINDY4, MLANA, MLIP, MLPH, MLXIPL, MMD2, MMP2, MMP28, MOBP, MOCOS, MOG, MOGAT2, MORC1, MOV10L1, MPP2, MPP3, MPP4, MPPED1, MPPED2, MRAP, MRO, MROH2B, MROH9, MS4A10, MS4A15, MS4A4A, MS4A8, MST1R, MT3, MTUS2, MUC13, MUC16, MUC17, MUC19, MUC22, MX1, MYBPC1, MYCBPAP, MYH1, MYH13, MYH15, MYH2, MYH4, MYH6, MYH7, MYH8, MYL3, MYL6, MYLK2, MYLK4, MYMK, MYO18B, MYO1A, MYO1H, MYO3A, MYO5B, MYO5C, MYOM3, MYPN, MYRFL, MYRIP, MYT1, MYT1L, NALCN, NAV2, NCKAP5, NCS1, NDST3, NDUFA1, NDUFB3, NDUFS4, NDUFS5, NECTIN4, NEFM, NEK10, NEK2, NEK5, NES, NEUROD2, NFASC, NID2, NKAIN1, NKAIN2, NKPD1, NLRP11, NLRP13, NLRP14, NLRP4, NLRP5, NLRP7, NLRP8, NLRP9, NOS1, NOS1AP, NOS2, NOSTRIN, NOVA1, NOVA2, NOX5, NPAS2, NPHP1, NPHS1, NPNT, NPR1, NPR3, NPTX1, NR1I2, NR2E3, NR2F1, NR5A1, NR5A2, NRAP, NRCAM, NRG3, NRG4, NRSN1, NSG2, NTF3, NTM, NTNG1, NTRK2, NTRK3, NUP210L, NUTM1, NUTM2F, NWD1, NXN, OAS1, OAS2, OAS3, OBP2A, OCLN, ODAD2, OGN, OIT3, OLFML2A, OLFML3, ONECUT2, OPALIN, OPCML, OTOA, OTOP1, OTOP2, OTUB2, OTUD7A, P3H2, P4HA3, PADI1, PADI3, PADI6, PAEP, PAK5, PALM2AKAP2, PAPPA, PAPPA2, PAQR5, PARVA, PASD1, PAX4, PAX7, PCARE, PCDH11X, PCDH19, PCDHA2, PCDHA9, PCDHB4, PCDHGA8, PCK1, PCOLCE2, PCSK1, PCSK2, PDE10A, PDE11A, PDE1C, PDE6A, PDE6C, PDE8B, PDGFRA, PDILT, PDLIM3, PDPN, PDYN, PDZRN4, PEG3, PEX5L, PFKFB1, PGC, PGCKA1, PGLYRP4, PHF21B, PHKA1, PHLDB1, PHOX2B, PHYHIP, PIERCE1, PIEZO2, PIK3C2G, PIMREG, PIR, PITPNM3, PIWIL1, PIWIL2, PIWIL3, PKD1L2, PKDREJ, PKHD1, PKNOX2, PLA1A, PLA2G2C, PLA2G2D, PLA2G2F, PLA2G3, PLA2G4D, PLA2G4E, PLA2G4F, PLA2G5, PLA2R1, PLCB4, PLCE1, PLD5, PLEKHA4, PLEKHA6, PLEKHD1, PLEKHG4B, PLEKHH2, PLEKHS1, PLG, PLIN1, PLP1, PLPP2, PLPP4, PLS3, PNLDC1, PNMA5, PNMA8A, PNPLA3, POPDC1, POU2F3, POU3F1, POU3F2, POU6F2, PPBP, PPEF1, PPEF2, PPIL6, PPM1J, PPP1R1A, PPP4R4, PRAC2, PRAME, PRAMEF1, PRAMEF12, PRDM12, PRDM16, PRDM7, PRELP, PRIMA1, PRKAA2, PRKAG3, PRMT8, PRODH2, PROM1, PROZ, PRR18, PRRG3, PRSS3, PRSS54, PRSS55, PRTG, PSG5, PSG8, PSMA4, PSORS1C1, PTCHD1, PTPN14, PTPN21, PTPN3, PTPRB, PTPRD, PTPRT, PTPRU, PYGO1, R3HDML, RAB3B, RAG1, RAI14, RALYL, RANBP17, RAPGEF4, RASD2, RASL10B, RASL12, RASSF8, RBBP8NL, RBFOX2, RBFOX3, RBP4, RBPJL, RD3, RDH12, REEP1, REG4, RELN, REM1, REN, RFLNA, RFX4, RFX8, RGR, RGS11, RGS16, RGS22, RGSL1, RHAG, RHBDF1, RHBDL2, RHBDL3, RHBG, RHO, RHPN2, RIMKLA, RIMS1, RLBP1, RNASE2, RNASE3, RNF128, RNF17, RNF212, ROBO4, ROPN1B, ROR2, RORB, ROS1, RPL23, RPL26, RPL34, RPS24, RPTN, RSAD2, RSPO1, RTBDN, RTL1, RXFP1, RXFP2, RXRG, RYR3, S100A12, S100A16, S100A2, S100A7A, S100A8, SAG, SAGE1, SALL4, SBSPON, SCAND3, SCEL, SCG5, SCHIP1, SCN10A, SCN11A, SCN1A, SCN2A, SCN3B, SCNN1G, SCTR, SCUBE1, SCUBE2, SEC14L6, SEC16B, SEL1L2, SEMA6D, SERPINA10, SERPINA11, SERPINA12, SERPINA3, SERPINA4, SERPINA5, SERPING1, SERTAD4, SFTPA1, SFTPA2, SGCA, SGK2, SH2D4A, SH2D5, SH3D19, SH3TC2, SHANK2, SHANK3, SHC3, SHC4, SHE, SHISA6, SHISA9, SHROOM2, SIM2, SIX4, SLC10A1, SLC12A3, SLC12A5, SLC13A2, SLC13A3, SLC13A5, SLC14A2, SLC15A1, SLC16A2, SLC16A9, SLC17A3, SLC17A4, SLC17A8, SLC19A3, SLC1A1, SLC22A2, SLC22A3, SLC22A7, SLC22A8, SLC25A41, SLC26A3, SLC26A4, SLC26A5, SLC26A9, SLC28A2, SLC28A3, SLC2A7, SLC30A10, SLC30A8, SLC35F1, SLC35F4, SLC36A3, SLC38A8, SLC39A12, SLC44A3, SLC45A2, SLC47A1, SLC47A2, SLC4A10, SLC4A9, SLC5A1, SLC5A11, SLC5A12, SLC5A4, SLC5A9, SLC6A1, SLC6A13, SLC6A17, SLC6A2, SLC6A20, SLC6A5, SLC7A14, SLC7A2, SLC7A3, SLC9A2, SLC9A4, SLC9A5, SLC9C2, SLCO2A1, SLFNL1, SLITRK2, SMAD6, SMC1B, SMOC1, SMOC2, SMYD1, SNAP25, SNRPD1, SNTG2, SNX31, SOHLH1, SORBS2, SORCS1, SOX9, SPAG17, SPARCL1, SPATA3, SPATA31E1, SPATA31G1, SPDEF, SPHKAP, SPINK5, SPIRE2, SPMAP2, SPO11, SPPL2C, SRL, SRP14, SRPX, SRPX2, SSC4D, ST18, ST6GALNAC5, ST8SIA2, ST8SIA5, STAB2, STAP2, STAR, STARD13, STEAP2, STK31, STK32A, STK33, STMN4, STOX2, STRA6, STRC, STXBP5L, STYK1, SULT1C2, SULT4A1, SUN5, SUSD5, SV2B, SVEP1, SVOP, SVOPL, SYCE1, SYN3, SYNDIG1, SYNDIG1L, SYNPO2L, SYT12, SYT13, SYT14, SYT9, SYTL5, TAF7L, TANC1, TAT, TBC1D21, TBC1D26, TBX1, TBX20, TBX4, TBX5, TCF23, TCHH, TCP11, TDRD1, TDRD12, TDRD6, TEAD1, TEAD4, TECTB, TEKT1, TEKT3, TEKT5, TERB1, TEX11, TEX14, TEX15, TEX35, TF, TFAP2A, TGM4, TGM5, TGM6, TGM7, THAP10, THSD4, THSD7A, THY1, TICRR, TIE1, TIMP3, TINAGL1, TINCR, TJP1, TLCD5, TLL2, TLN2, TMA7, TMC1, TMC2, TMC3, TMC7, TMEM130, TMEM132B, TMEM151B, TMEM171, TMEM179, TMEM213, TMEM247, TMEM266, TMEM98, TMPRSS2, TMPRSS4, TNC, TNN, TNNI1, TNR, TOM1L1, TOMM7, TOPAZ1, TOX3, TPD52L1, TPH1, TPH2, TPO, TRIM15, TRIM29, TRIM31, TRIM42, TRIM63, TRIM67, TRIP13, TRMT9B, TRO, TRPC4, TRPC5, TRPC7, TRPM1, TRPM8, TRPV3, TRPV5, TRPV6, TSBP1, TSKU, TSLP, TSPAN1, TSPAN11, TSPAN12, TTC23, TTC6, TTLL6, TTLL7, TTLL9, TUBA4B, TULP1, TULP2, TXN, TXNDC2, TXNRD3, UCHL1, UGT3A1, UGT3A2, UMOD, UNC13A, UNC13C, UNC45B, UNC5D, UNC79, UNC80, UNC93A, UQCRB, USP43, USP51, VASH2, VAT1L, VIPR2, VN1R1, VSIG10L, VSTM2A, VSTM4, VSX1, VWA3A, VWA3B, VWA5B1, WDR31, WDR64, WDR72, WDR87, WDR88, WDR93, WFDC3, WFDC5, WIPF3, WNK3, WNK4, WNT8B, WSCD1, WSCD2, WT1, WWC1, XAF1, XDH, XIRP1, XKR5, YBX2, YOD1, ZAN, ZBTB7C, ZDHHC15, ZMAT4, ZNF233, ZNF334, ZNF454, ZNF488, ZNF560, ZNF578, ZNF667, ZNF677, ZNF704, ZP1, ZP2, ZPLD1, ZSCAN5C, ZYG11A
Column: 1471-2105-16-S13-S10-S4.xlsx-Gene_raw_no_remDup_25-SEMA3F

Paper: PMC4597324 (part 7 of 10)
